Paper: PMC11538295
Gene lists read by software from the paper's tables and supplementary files (Rummagene). Names were converted to human gene symbols, whatever the organism studied; row order is not kept.

Column: 41598_2024_78171_MOESM1_ESM.xlsx-Sheet1-Gene_Names
Genes (485): KRT1, DHRS7, ERLIN2, DECR1, IMMT, HSPD1, HSPA8, HNRNPK, AFG3L2, RPS7, RAB5B, RPS18, HADHA, TMED10, PGK1, RAB38, PHB2, AIFM1, P2RX7, NDUFB4, COL1A1, EFHD1, MX1, TOMM70, TIMM50, BCAP31, KRT9, BGN, ACAA2, GNAS, TNC, ECHS1, CAD, MTHFD1L, RPN1, ANXA5, LGALS1, POSTN, NDUFV2, RPLP2, HSD17B11, HSPB1, STAT1, HSP90B1, CYC1, HK1, MTCH2, NOP58, CCT4, GSN, HMGCL, NUCLEOLIN, TUBB, EMILIN1, RAB5C, MRPL11, GAPDH, PTCD3, ACAD9, ITGB1, ATP1A1, ALDH1B1, RAB27A, ACADM, NOP56, RAN, IDH2, ALDH6A1, ENO1, GPNMB, HSPA5, H4C1, PDHB, HP1BP3, ATAD3A, GALE, TOMM40, UQCRFS1, RPL17, AGK, PRKDC, ARHGAP1, SLC25A11, RPS28, MYOF, FBN1, RAP1B, SLC4A1, CRYAB, SAMM50, NDUFB8, WDFY1, FSCN1, HNRNPA3, L2HGDH, HADHB, GNB1, UQCRC1, PRELP, RANBP2, HADH, SFXN3, VDAC1, MRPL12, ACADS, PFKM, PLD3, CCT7, COMT, ADH5, HNRNPU, SUCLG2, FLOT2, SPTBN1, DUSP3, RUVBL1, COX6C, COL4A2, AHNAK, MCAM, RPL35A, MT-ND5, NDUFV1, EGFL7, HLA-A, DLAT, COL6A3, MYO1C, XPO1, NDUFS2, NDUFA2, RPLP0, RPL32, HNRNPA1, LARS1, VDAC2, KCNAB2, RPS17, PLEC, CLU, NDUFS3, TUFM, LAMA4, DARS1, KRT2, CD44, PDCD4, IDH3A, RPL26, GCN1, RPL9, CSTB, VIM, RHOA, LMNB2, PPIA, LAMB2, ARF3, ATP5PD, RAB10, LMAN1, HSPA1A, PYGB, DPYSL2, GNB2, GLG1, PFN1, LONP1, ACTB, SLC27A1, NDUFA9, HBA1, ARL6IP5, HSD17B10, HM13, LGALS3, DDOST, HSPG2, ACO2, RARS1, IARS2, SLC25A5, MACROH2A1, ELN, DYSF, STOML2, HSPA2, PDIA3, ALB, DNM1L, ATP6V0A1, COX5B, RPL10, NID2, SFPQ, STX7, ATP5F1B, UQCRH, ALDH4A1, GAPDHS, RUVBL2, SORD, RPL24, ACTC1, PFKP, MACROD1, GLUD1, PLXNC1, RPL23A, ASAH1, HSPA9, CHCHD3, ESYT1, ABCF1, NDUFA10, HSP90AB1, FN1, RHOT2, GCDH, A2M, MT-CO2, RPL6, KPNB1, LAP3, RPL12, STT3A, COL15A1, ALDH2, MYH10, APOH, ATP5PF, NDUFA11, SLC25A1, TYRP1, ALDH9A1, CAV1, EHD4, C1QBP, SSBP1, NDUFA6, SPCS2, MYH11, PCBP1, HNRNPM, B2M, COX5A, TINAGL1, SLC3A2, ATP6V1A, ACSL1, NPM1, RPL18A, VARS1, HSD17B4, SERPINH1, MATR3, CNDP2, KIF5B, IQGAP1, MDH2, NDUFS6, ECI2, FGA, ABCA8, NUP155, TLN1, SNX5, PDHA1, ETFB, SDCBP, ATP5PO, SDHA, NSF, NT5E, RPS26, ACOT7, RPL13, SRSF1, CNP, OPA1, MLEC, LMNB1, RPS8, CRTAC1, PSMC3, PTRH2, IDH3G, ALDH3A2, SDHB, DLST, APOOL, DYNC1H1, EIF2AK2, MYL6, YWHAZ, SEC63, PKM, RPS3, SPTAN1, UQCRQ, SSR1, RPS12, RPS14, RPS11, PAICS, ATP5F1A, BDH1, RHOG, HSP90AA1, CLTC, IDH3B, RSL1D1, PYGL, RPS4X, VTN, RPL8, H3-3A, FH, RPL10A, SAMHD1, PMEL, CCT5, GART, RPL36, ANXA11, RPL14, CCT2, COL18A1, GSTP1, HSPE1, RPS24, CTSB, MOGS, AGRN, IGFBP7, ATP5F1C, NDUFC2, RPL18, CCT3, TCP1, MLANA, SLC25A3, SURF4, CANX, CYB5R1, FLNA, ACADVL, CPT2, PDIA6, H1-4, FBL, MYH9, STOM, RPL11, DNAJC11, CTSD, SLC25A13, HNRNPA2B1, CCT6A, MTDH, ANXA2, PRDX5, RPS16, VAT1, NUP210, FERMT3, MYO5A, CAND1, NDUFS1, RPS2, NTPCR, TRA2B, RPN2, APMAP, MVP, PRDX1, ATP6V0D1, LAMC1, MIMS2, PCBP2, ACAT1, ATP2A2, LRPPRC, RPS27A, RAB7A, RPL27, FASN, NNT, OGDH, PSMC2, ACTR1A, CDC42, RPS25, TMEM43, HSD17B12, NID1, ETFA, HACL2, CFL1, GOT2, COL6A1, IARS1, MTARC1, UQCRC2, RACK1, RPS9, WDR1, MYL12B, GPR143, TPR, CSRP1, KRT10, LRRC59, ATP5ME, RPS20, RPL7A, HBB, TGM2, ATP1B3, CYB5R3, FLOT1, NARS2, OGN, PHB1, TKT, RPL31, SUCLG1, MYO10, GNAI2, FAHD2A, RAB11B, SLC25A24, TGFBI, PGRMC2, NDUFA13, RPS3A, RPSA, LETM1, DDX39A, ATP2B1, RPL28, GANAB, RPS23, MYH14, MYO1B, POR, CCT8, NARS1, PPA2, COPG1, MYO1D, RPL3, COL1A2, LAMA5, TPM3, SEC22B, ATP6V1B2, VPS13C, LMNA, SORBS1, DNAJC13, GRN, ACOT9, RPS15, RPL7, ALDOA, ATP5PB, LAMB1, YBX1, GPD2, ATP13A1, RPL5, VDAC3, EEF2, RAP2B, PRDX6, CKAP4, EIF4A1, RPS6, RPL4, RAB3D, COL6A2, COX4I1, RPS13, RPL15

Column: 41598_2024_78171_MOESM2_ESM.xlsx-All-Gene_Names
Genes (45): LAMB1, LGALS1, TINAGL1, COL6A2, COL15A1, ELN, TGFBI, OGN, NID1, VTN, CTSD, ANXA2, LAMB2, FGA, A2M, COL1A1, SERPINH1, IGFBP7, PLXNC1, POSTN, COL6A3, COL6A1, CSTB, CTSB, PRELP, COL4A2, HSPG2, ANXA5, LAMA5, LAMC1, AGRN, EGFL7, LAMA4, TNC, ANXA11, BGN, NID2, TGM2, FBN1, EMILIN1, LMAN1, COL18A1, FN1, COL1A2, LGALS3

Column: 41598_2024_78171_MOESM3_ESM.xlsx-Sheet1-Gene_Names
Genes (34): COL15A1, A2M, ANXA11, SERPINH1, LGALS3, BGN, LAMC1, COL4A2, IGFBP7, NID1, EMILIN1, COL6A1, FBN1, LAMA4, TGFBI, LGALS1, ELN, TINAGL1, COL6A2, CTSB, AGRN, COL18A1, FGA, ANXA2, OGN, HSPG2, TNC, NID2, PRELP, LAMA5, COL6A3, CSTB, LAMB2, LAMB1

Column: 41598_2024_78171_MOESM5_ESM.xlsx-iTRAQ-Gene_Names
Genes (141): SERPINA7, SERPINC1, PLOD3, FGG, LAMC1, S100A9, S100A6, CD109, SERPINA1, SERPINA4, BGN, CTSC, S100A1, MMP9, SPARC, ADAM10, LAMA4, C1QB, COL6A3, PRSS1, MFGE8, LAMB2, SERPINF2, AEBP1, VWF, SERPINF1, HTRA1, EMILIN1, HMCN1, S100B, ITIH1, ANXA11, ANXA3, VTN, TIMP3, PLOD1, SERPINE2, CLEC11A, COL14A1, POSTN, ANGPTL7, CTSD, EMILIN2, SERPINH1, SERPIND1, S100A4, LUM, PLXNB1, TNC, LRG1, S100A8, IMPG2, ITIH2, ELANE, A2M, EFEMP1, FAM20B, NID2, LAMB1, IMPG1, HPSE, DCN, COL1A1, CTSB, CTSZ, COL18A1, FGA, ANXA1, HSPG2, COL6A1, AGT, P4HA1, CST3, AGRN, ASPN, S100A16, PLG, AMBP, VWA5A, S100A11, S100A13, FBN1, F13A1, PLXNA2, F12, BCAN, FMOD, SERPINB8, TINAGL1, FGB, OPTC, EGLN1, LAMA5, FN1, ANXA6, HCFC1, FBLN1, PRELP, PLXNB2, F2, CD209, SERPINB1, LMAN1, CTSL, SERPINA6, THBS1, LGALS1, TGM2, VWA1, COL12A1, NID1, MATN2, KNG1, LGALS9B, SERPINB6, COL4A1, CSPG4, PLXNC1, ITIH3, COL15A1, OGN, SERPING1, SERPINA3, CTSA, HPX, LGALS3, SRPX, S100A10, GDF15, SERPINB9, ANXA5, COL6A2, CSTB, ANXA2, CLEC3B, HRG, TGFBI, ANXA4, NGLY1, ANXA7, ITIH4

Column: 41598_2024_78171_MOESM6_ESM.xlsx-Sheet1-Gene_Names
Genes (40): IGFBP5, SPP1, ESM1, COL4A2, LTBP4, EDIL3, COL3A1, TIMP1, THBS2, VCAN, SERPINE1, SEMA3B, EGFL7, MMP1, IGFBP6, ECM1, PXDN, BMP1, INHBA, LOXL2, PLAT, CTSF, FBLN2, LOX, IGFBP7, FSTL3, IGFBP2, PCOLCE, IGFBP4, ELN, COL11A1, CCN2, SEMA3C, ACAN, COL1A2, CTSK, CCN1, LTBP3, LTBP2, LAMA1

Column: 41598_2024_78171_MOESM6_ESM.xlsx-Sheet1-Unnamed_1
Genes (41): CXCL12, EMILIN1, PLXNC1, MMP14, VTN, LAMB2, NID2, ANXA11, SERPINH1, FST, COL1A1, ANXA2, COL15A1, CTSD, LAMA5, SULF1, COL6A1, TINAGL1, FSTL1, LOXL4, FBN1, PAPPA, LAMC1, LTBP1, OGN, POSTN, FGA, HSPG2, LGALS7, NID1, FN1, ANGPTL4, EFEMP2, MMP2, TGFBI, COL6A3, LMAN1, BGN, COL6A2, PRELP, TGM2

Column: 41598_2024_78171_MOESM6_ESM.xlsx-Sheet1-Unnamed_2
Genes (41): LAMB1, COL18A1, SPARC, CST3, AEBP1, SERPINE2, ITIH3, PLXNB1, HTRA1, CTSA, VWA5A, PLG, CSPG4, MFGE8, TNC, LAMA4, COL12A1, MATN2, CTSB, CLEC11A, SRPX, EFEMP1, ANGPTL7, BCAN, ANXA1, FBLN1, ANXA4, ANXA6, PLOD1, COL4A1, PLOD3, THBS1, CSTB, GDF15, ANXA5, SERPINF1, VWF, CTSL, P4HA1, ADAM10, PLXNB2

Column: 41598_2024_78171_MOESM6_ESM.xlsx-Sheet1-Unnamed_3
Genes (41): SERPINC1, AMBP, ITIH1, F12, S100A6, CLEC3B, MMP9, FGG, SERPINA7, SERPINB8, SERPINB6, PRSS1, TIMP3, SERPINA6, S100A9, ITIH2, SERPINA4, S100A4, SERPINF2, DCN, S100B, FGB, HCFC1, KNG1, HRG, SERPINA1, ANXA3, AGT, ANXA7, SERPING1, HPX, ELANE, LRG1, SERPIND1, SERPINB1, S100A11, SERPINB9, SERPINA3, S100A1, S100A8, C1QB

Column: 41598_2024_78171_MOESM6_ESM.xlsx-Sheet1-Unnamed_4
Genes (33): ASPN, ITIH4, LGALS9B, F13A1, COL14A1, COL5A2, S100A13, CD109, LUM, HPSE, EGLN1, OPTC, NGLY1, LGALS1, S100A10, F2, FMOD, LGALS3, S100A16, HMCN1, PLXNA2, CTSZ, CD209, EMILIN2, IMPG2, TIMP2, VWA1, AGRN, CTSC, FAM20B, IMPG1, A2M, SCUBE3

Column: 41598_2024_78171_MOESM7_ESM.xlsx-HR_FC_1_5-Decellularised_Only
Genes (15): TNC, FBN1, ANXA11, LAMA4, PRELP, ELN, ANXA2, EMILIN1, HSPG2, FGA, TINAGL1, LAMB1, SERPINH1, COL15A1, OGN

Column: 41598_2024_78171_MOESM7_ESM.xlsx-HR_FC_1_5-iTRAQ_only
Genes (5): CTSA, CTSC, S100A13, SERPINE2, S100A6

Column: 41598_2024_78171_MOESM7_ESM.xlsx-HR_FC_1_5-Secretome_only
Genes (35): CCN2, PLOD3, GDF15, ECM1, COL1A1, SCUBE3, CSPG4, ADAM10, IGFBP6, IGFBP4, PLXNC1, LOXL4, EFEMP1, AEBP1, ACAN, LTBP3, MMP1, HTRA1, COL3A1, LGALS7, FSTL3, IGFBP5, SPARC, VWF, CCN1, SULF1, SERPINE1, LOXL2, COL4A1, LAMA1, VCAN, THBS2, CTSL, INHBA, TIMP1

Column: 41598_2024_78171_MOESM7_ESM.xlsx-HR_FC_1_5-Secretome_Decellularised
Genes (9): COL4A2, TGFBI, LAMA5, IGFBP7, CSTB, COL6A2, BGN, NID1, COL6A1

Column: 41598_2024_78171_MOESM7_ESM.xlsx-HR_FC_1_5-All
Genes (7): AGRN, COL6A3, CTSB, LAMB2, A2M, COL18A1, LAMC1

Column: 41598_2024_78171_MOESM7_ESM.xlsx-HR_FC_1_5_P0_05-iTRAQ_only
Genes (7): LGALS3, CTSA, SERPINE2, CTSC, S100A13, LGALS1, S100A6

Column: 41598_2024_78171_MOESM7_ESM.xlsx-HR_FC_1_5_P0_05-Secretome_only
Genes (39): LTBP3, PLOD3, SCUBE3, TIMP1, COL6A2, IGFBP4, GDF15, EFEMP1, FSTL3, LAMA1, THBS2, MMP1, AEBP1, CTSL, SERPINE1, CSTB, ACAN, COL1A1, HTRA1, CSPG4, BGN, LOXL4, VCAN, SPARC, INHBA, CCN1, PLXNC1, IGFBP6, SULF1, LGALS7, IGFBP5, VWF, ECM1, LOXL2, COL3A1, COL4A1, IGFBP7, CCN2, ADAM10

Column: 41598_2024_78171_MOESM7_ESM.xlsx-HR_FC_1_5_P0_05-Secretome_Decellularised
Genes (5): TGFBI, LAMA5, COL6A1, COL4A2, NID1

Column: 41598_2024_78171_MOESM7_ESM.xlsx-HR_FC_1_5_P0_05-All
Genes (5): LAMB2, COL6A3, LAMC1, COL18A1, AGRN
